Source: Rummagene, which extracts columns of genes from supplementary tables. Genes are given as human symbols even where the study used another organism, and not in the table's order.

Genes (6): ATP8A2, NDUFB6, OPA1, PGD, MBNL1, PC
Column: fpsyg-11-611784.nxml--Unnamed_0
Caption: computed with the default settings in JASP software (JASP Team, 2019). Figure 1 and **Table 4**  Bayesian correlation tests (bidirectional Bayes factors for Kendall’s τ) between variables of interests in PGD and NPG samplesPGDEducationMatricesBNTEXPISCIPCIBSOGSNPG

Paper: PMC7873942
